Paper: PMC6721828
Gene lists read by software from the paper's tables and supplementary files (Rummagene). Names were converted to human gene symbols, whatever the organism studied; row order is not kept.

Column: cells-08-00890.nxml--Protein
Caption: involved in glycose metabolism with assigned ADPr amino acid acceptor sites are summarized in **Table 1**  Overview of ADP-ribosylated proteins involved in glucose metabolism with assigned ADP-ribose amino acid acceptor site and their functionATP5A1ATP5BATP5F1ATP5F1BATP5F1CATP50C/EBP-bCOX4I1CYCSGAPDHMDH1MDH2NDUFB1NDUFB5NDUFAF7NDUFC2NDUFAB1NDUFV1PDPRPDHA1PDHXSDHAUQCRC1UQCRC2UQCRFS1
Genes (22): UQCRFS1, PDPR, MDH1, NDUFAF7, UQCRC1, GAPDH, ATP5F1A, NDUFV1, NDUFB1, ATP5F1B, CYCS, COX4I1, UQCRC2, NDUFAB1, SDHA, MDH2, NDUFB5, PDHA1, PDHX, ATP5F1C, NDUFC2, ATP5PB
